Gene lists read by software from the paper's tables and supplementary files (Rummagene). Names were converted to human gene symbols, whatever the organism studied; row order is not kept.

Genes (15): ABCC12 CC2D2A CPED1 DYNC1H1 EPPK1 FLNC GXYLT1 MDN1 MERTK MUC19 NEB NRSN2 TAOK2 VPS13B ZNF646
Column: mmc2.docx-0-Gene

Paper: PMC12854861
